Source: Rummagene, which extracts columns of genes from supplementary tables. Genes are given as human symbols even where the study used another organism, and not in the table's order.

Genes (962): ERN2 SOCS3 GNLY PCK1 AKR1C3 FAT1 COXFA4L2 TNNC1 JCHAIN SLPI ADAM12 FAM81B GPR158 SCGN COL4A4 UBE2C CD24 CNGB1 FAM171A2 FOXJ1 TUBB2B ADAMTS4 SEMA3E LRRC4B CHI3L1 MRAP2 HJURP EPHA1 TFF3 EREG LYPD6 LCN2 REEP6 SYT2 TMEM184A TSPAN11 CAVIN2 ECRG4 NGFR MYO3B CFAP157 TUBB4A CREG2 IL1RN PHACTR3 FGB HMGA2 CDKL2 TUBA4B LRRC15 BEX1 ALB ADGRG6 CXCL1 ANKRD1 DES IRX6 HSPG2 MFAP5 SFN DIRAS2 TFCP2L1 SAA2 SCG2 ACKR3 FABP7 ORM1 VNN1 ITGB8 SLC38A3 CNMD AQP5 SLC14A1 LRRC32 FABP4 GDF15 RRM2 SMIM24 PEG10 AKR1C1 PTPRZ1 MS4A1 LIPH AMPH CEL TENM1 FOS STRA6 ARMC3 ENKUR SPINK5 FCGR3A ZNF365 CCDC78 ESPN SECTM1 SLC4A4 SPINK1 SEZ6L PRAME FAT2 SCGB3A2 NKAIN2 CADM2 NRGN CD79A CALCA PLEKHS1 CDA IGFBP2 MYOM3 ROPN1L RECQL4 ABCC2 KRT17 ALOX15 CALB2 LYVE1 GABRA3 VWA7 KIF1A FST ALPK2 AQP9 SLC7A11 MXRA5 AEBP1 CFP MKI67 SPON2 PGC FOXQ1 CILP MSLN TDO2 FOSB AADAC PLCH2 MARVELD2 RRAD VTN CRIPTO MUC5AC KRT15 KRT5 SCARA5 C1orf116 ELF3 PRIMA1 CPS1 DDC MMP11 SBSN CRLF1 CYP3A5 TFPI2 HES6 VIT PLAAT5 RET NAPRT PLA2G7 RTKN2 TREM1 SCEL POLQ OXTR SERPINE1 POU2AF1 ESR1 PGCKA1 PARP10 CSTA DNAI2 FBN3 DSC3 CA4 GRIK2 MACF1 ELAPOR1 KCNE4 EGR2 KLK11 TNNT1 HSD17B13 FPR1 NFE2 SLC39A4 MMRN1 FMO5 UNC80 CCDC85B HFE DNAH6 SPP1 POU5F1 TMEM178B S100A12 S100A1 FGF2 ASPM NTS ERMN SCIN HAS3 ATP13A4 ATP10B CDHR4 L1TD1 CNNM1 AMBP SV2C CEMIP NEURL1 MYB NEB ATP6V1B1 PTX3 DMGDH RGS6 EMILIN1 IRX2 SALL1 KLKB1 TRPM8 OMD CFAP126 AQP7 WNT11 CPNE4 TNXB PCDHGC5 SGPP2 NECAB1 TP63 COL11A1 SCNN1D FGFR3 HBA2 PTPRT ATRNL1 THBS1 LONRF2 SACK1A NSG1 CDH4 PCDH19 COL1A1 SFTPA2 OPLAH LTF EYA4 PI3 TGFBI PCSK1N CA3 SOX11 FAM167A SCUBE3 PIGR CYP1A1 PTGDS NEFM SFTPD HAGHL SCGB3A1 HPN DSG3 MELK IL33R SERPINB5 SERPINB13 GADD45G AKR7A3 STEAP4 EPHA10 AK5 RYR3 COL3A1 NPTX2 UCHL1 BCAS1 CA2 FCGBP AP3B2 OCLN PCDH20 THEM6 PRR29 CAPN8 MSR1 PDIA2 COL22A1 ASPN CCL18 ADH1B TBX15 SGMS2 ASPHD1 ADIPOQ SLITRK4 PI16 CLDN6 LRRN1 GSTA1 CFTR BMP7 FSTL4 APOL4 CLDN1 ECT2L PTHLH CEACAM5 GFAP CACNG4 PTGS2 SCN4A SLC1A7 MTMR7 TEKT1 GAD1 FRRS1 SPAG6 HBA1 IL6 DHRS9 MUC13 TRDN PCSK1 CCN4 DPP6 DLGAP1 ABCC3 QPCT S100P GREM1 MMP13 CD36 CNGA1 FBN2 FNDC10 CRYM PSCA ANGPT2 SLC16A9 ELFN2 MUC5B EIF1AY UPK1B PTH2R THBS4 SLC11A1 FOLR1 ELAVL2 MELTF GBP6 KIF14 DTHD1 POF1B SLC27A2 AKR1C2 TJP3 ABCB1 XK HSPA6 FNIP2 SFTA2 IGLL5 LEP OSMR TM4SF4 SAA1 DDN STMN2 RIMBP2 GABRB3 SLAMF7 PNCK STC1 CLDN3 KANK4 ACVR1C EYA1 RGMA F13A1 GPRC5A PPP1R16A CDO1 MLXIPL CYP24A1 RASL11B CLCA2 GJB2 KCNH8 EDN1 CACNA1E GPM6A CEACAM1 COL4A6 TMEM119 LTB C11orf96 SAMD11 NEK2 ST6GALNAC1 LYPD3 MME CCNB2 LRFN4 PENK FGG GDA CTSV BMPR1B KLHDC7A CEACAM6 IFI44L LYZ COL7A1 S100A8 CLDN2 CHGB GZMA TESC DIO2 ALDH3A1 CDT1 CDH12 RIMS4 PRSS12 ADH1C TLR2 RARRES1 DLEC1 ACHE GRIN2C CPAMD8 AGT TLR3 OLR1 TSPAN8 RPS4Y1 SLC44A4 ALOX15B CYP4B1 VEGFA CA14 RANBP3L NEFL SERPINB3 CXCL2 ITPKA MMP17 CALB1 SUSD2 USP9Y C6 CACNA1B BPIFA1 LGI3 ACTG2 NT5E AQP3 CP SPHK1 PCSK9 FN1 B4GALNT4 CERKL IER3 ITGA2 CLIC6 GRIA1 COL6A3 COL17A1 SLITRK6 ADGRB1 GREM2 COL9A1 DSP PRSS3 PAEP CXCL13 MYO18B SFRP2 MATK DPP4 ADAM23 FGA SPTB DTL CNTNAP2 GRP C7 TNC GAP43 L1CAM THNSL2 ETNPPL PROM1 FGL1 TMEM63C ITGB4 A2ML1 NMNAT2 RGS1 CXCL6 CIDEC PRSS2 PLA2G2A MUC1 PPM1E HP KYNU VWA3A HPCAL4 PON3 FAXDC2 KCNK5 BHMT2 PALLD ENHO POPDC3 SH3RF2 ALAS2 ATF3 UGT8 ENC1 CITED4 HR SOX2 ZBBX EGR3 NME3 TRIM58 JAKMIP3 INHBA OGN MYO3A PPP2R2C ECM2 KCNH2 DNAH11 DMBT1 DRC1 SYT13 ANGPTL4 CCR5 ADARB2 MEGF11 RASD1 CXCL8 TMEM59L NETO1 SFRP1 LRRN3 COMP RIMS2 APOD DPP10 RELN CSMD1 SLC51A COL10A1 ZBTB16 PRODH SLCO1A2 TNNT3 TOP2A SPOCK3 SERPINB2 SPAG17 MT1G UBD MRC1 DLK1 OGDHL SPRR2A UGT2B4 IGSF9B NR4A3 LAMP3 NOXA1 GPNMB ATP1A2 SIRPB1 SLC6A15 VIL1 ALDH1L1 NPPB CXCL9 RASSF6 PI15 EYS ZMYND10 CFD RHCG TUBB3 DUSP1 MUC3A ADH7 B3GALT2 BMP3 KRT16 GSTM1 AQP1 CDKL5 EPPK1 TTYH1 COL28A1 KRT7 CYP1B1 PAX6 FCN1 DNAH5 HOPX RTN4RL2 RAMP1 KIF19 CHRNA3 ABCG2 ZFY SLC22A3 KBTBD12 LMO3 SLC26A9 FBP1 SLC5A1 HBB LRP2 PNMA3 NCR3LG1 CDHR1 MSMB AZGP1 FGF9 ERBB4 DCDC2 ERAP2 CFI FREM2 ST6GAL2 POSTN SELP CFB MYBL2 FYB2 APOA1 EEF1A2 CCL5 BPIFB1 KRT13 STXBP5L RBP4 LIME1 MARCO LHFPL4 SERPINA3 F5 ELOVL6 CDHR3 UTY ENPEP CHTF18 ISG15 FBXO2 ADGRF1 NAPSA COL4A3 SLCO4A1 CD109 DDR2 LIF CNTN1 GABRP SLC4A11 PPP1R1B CSF3R ITGA1 SLC29A4 DNAH17 TMC5 ZIC1 C4BPB ACSL6 GRIN2A SLC4A1 INA SPRR3 CHGA CHIT1 C2 ARC PSAT1 CLEC4F CLDN18 ZIC5 LVRN CXCL5 KRT6C TNS4 CX3CR1 TFR2 CCDC141 SUSD4 ITK VSNL1 COL25A1 DNER PLN NR4A1 ZBED6 FAT3 SLC60A1 PKD1L2 AQP4 CLU IGF2BP3 IGSF11 CCL2 RNF208 SYT4 SNCG CTSE PDZK1IP1 TMEM150C COL2A1 OASL SYT1 HPR NEFH ABCA13 TMPRSS3 HILPDA SLC34A2 COL8A1 SCD SHISA9 NRXN1 NKG7 HMCN1 MTTP DNAH3 SMOC1 RGS7BP BAIAP3 IGF2BP1 NPPA CFAP73 ABCC6 S100A2 LRAT SYT12 IL1B COL6A2 SCGB1A1 MB KRT1 IGFBP3 TRHDE RNF128 SFRP4 KLB APOB CACNA2D2 STUM IGSF10 CLEC3B MEGF10 TGM1 GNG4 FCGR3B SERPINA1 KRT4 PLEKHG4B CACNA1I IDO1 SACK1B MYOCD S100A9 MYH11 KCNJ10 C16orf89 GABBR2 SLC5A9 MLC1 VSTM2L VTCN1 PAX8 CLDN10 PKP1 WDR72 KCNH1 KRT6B GSTM5 TTK MUC4 ADM EGR1 NLRP2 DEPDC1 CFAP100 PLIN4 FUT9 TRAPPC5 ERICH3 PRG4 CXCL14 CTNND2 KCNH3 PHGDH DPYSL4 AKR1B10 ANLN ANGPTL7 PDK4 LRP1B CPLX2 APOE KRT23 NTRK2 IP6K3 SLC7A2 MZB1 TENM2 HPGD GPX2 VNN2 MET KRT14 DST HHLA2 TOGARAM2 SFTPA1 EGF P2RY1 TNFRSF11B GALNT5 HSPB1 CA10 AREG ZNF385B IL7R KCNT1 HKDC1 GLDC KIT LRG1 MMP10 DNAH2 TOX3 DAPL1 SFTPC MUC20 ATP1A3 SH2D5 ONECUT2 CXCL17 HMGCS2 FGFR4 JUNB EPHA7 MAP7D2 KLK6 KDM5D PEBP4 CD163 DOC2A CCL20 FKBP5 CDC20 CHST9 HSPA4L GLT1D1 METRN GRIK3 DUOX2 MIB2 C1QB RORC HS6ST3 ITGB3 G0S2 PLIN1 SELENOP TK1 KCNS1 CAMK2B BRINP1 ABCA4 SCN2A MMP12 RHPN1 RTN4R STAC2 BIRC5 IL17RB ECEL1 NPTX1 MMP1 PAPPA2 KCNJ15 IGFBP5 GJB6 HGD SCAND1 PCP4L1 PCSK2 CLDN5 C4BPA CPXM1 TF XDH HK3 SORBS2 CALML3 SPRR1B PTPRN SCN1A OLFM4 CES1 TRIM29 PROC CXCL10 CHI3L2 CRABP1 CLGN KCNQ5 PPP4R4 SCN3A PCP4 KLK7 FNDC1 MMP9 RAB3B GPD1 KLK10 CST1 CA12 FSCN1 SERPINA5 MUC16 TRIM55 COL1A2 MYBPC1 WIF1 APLNR TFAP2A KRT6A CYP2B6 CD14 CRABP2 DDX3Y NDUFS7 VCAN LGALS12 CYP4F11 COL9A2 SFTPB ZNF208 ARHGEF4 SULT4A1
Column: ACEL-20-e13280-s008.xlsx-Table_S9_Related_to_Fig_5-Unnamed_9
Caption: distribution of total counts among samples, which we used to remove low‐expressing samples (Figure **S1**)  Tables S1 and S12  Click here for additional data file

Genes (6): CHI3L2 SLC11A1 VTCN1 RPS4Y1 FCGR3A CIDEC
Column: ACEL-20-e13280-s008.xlsx-Table_S9_Related_to_Fig_5-Unnamed_11
Caption: distribution of total counts among samples, which we used to remove low‐expressing samples (Figure **S1**)  Tables S1 and S12  Click here for additional data file

Genes (43): HFE CHST9 TMEM59L SLC11A1 SLC4A4 ANLN CTSE WDR72 IDO1 HSPG2 SECTM1 RNF208 CSTA FGG CDHR3 HPCAL4 DUSP1 AKR1C2 PDIA2 EREG FCGR3A EGR3 NLRP2 CCL18 SCN3A LONRF2 FGB VTCN1 RPS4Y1 MSR1 CIDEC EIF1AY ADGRF1 SAMD11 SPRR1B CHI3L2 ZBBX PRODH HMGCS2 PPP4R4 TFPI2 KRT6A HS6ST3
Column: ACEL-20-e13280-s008.xlsx-Table_S9_Related_to_Fig_5-Unnamed_12
Caption: distribution of total counts among samples, which we used to remove low‐expressing samples (Figure **S1**)  Tables S1 and S12  Click here for additional data file

Genes (20): TES PPEF1 PLAG1 CDKN1A SKAP2 OSBPL3 KCNN3 VSNL1 ACSL6 SLC38A1 GREM1 KBTBD11 CA4 LGI1 GREB1 HPGDS PCDH9 EPB41L3 CLEC2B FAM171A1
Column: ACEL-20-e13280-s008.xlsx-Table_S9_Related_to_Fig_5-Unnamed_13
Caption: distribution of total counts among samples, which we used to remove low‐expressing samples (Figure **S1**)  Tables S1 and S12  Click here for additional data file

Genes (54): ANXA1 CACHD1 NT5E AK5 ASIC1 IGLL1 NMT2 MS4A3 PYROXD1 ASNS PHYHD1 NOSIP POMC TXNDC5 GPC2 FBLN2 CENPV ABLIM1 TMEM8B SEC14L2 AUTS2 FLNB SLC45A3 CMC1 TMIGD2 CDKN1C PTGER2 GTSF1 CRIP1 ACVR2A TNFRSF17 MEOX1 H3C4 SPINK2 BMERB1 ROBO1 EPHA2 EFNA1 NEFH ZNF285 GSC FCMR SYT11 PRSS35 CR2 RGMA LRP11 SFRP5 SPEG SORCS3 PLXDC1 KRT72 PHLDA3 FZD1
Column: ACEL-20-e13280-s008.xlsx-Table_S9_Related_to_Fig_5-Unnamed_15
Caption: distribution of total counts among samples, which we used to remove low‐expressing samples (Figure **S1**)  Tables S1 and S12  Click here for additional data file

Genes (971): MCF2L2 PMP2 PPFIA2 BGN SOX2 AQP1 BRINP1 PRR36 DLGAP3 REEP2 FUT9 CD24 OGN MLIP SLC34A2 MAPK8IP2 OVCH2 SV2B AMER2 GRIK1 AIPL1 DNM1 ETNPPL VSX2 PPP2R2C CLUL1 MDGA2 ACTL6B CD2 GUCA1C TSPAN1 SCRT1 MS4A1 C7 FBXL16 SLC38A3 IL7R CALN1 MYBL2 ACTN2 GRK1 COL4A1 DUSP26 AGR2 TCIM NEFH NCAN SYT4 TMEM196 PDC RRH PRELP WFDC2 TUBB4A NETO1 ZIC1 SACK1A SLC6A17 TNNC1 YAP1 GSTM1 DDT PLVAP NECTIN4 GABRA3 CD93 DKK3 RTN1 SULF1 DLGAP5 PPEF2 DIRAS1 GRHL2 CALD1 RIMBP2 CABP1 GJA1 TCAP CDH1 CACNG2 FGFR3 CD69 ITIH5 SVEP1 SHANK2 SOX8 SCGB1A1 PHYHIP DSP KCNQ2 MZB1 CHD5 TRDN SLC17A6 ATP1A2 PTGDS KCNN1 RAB3B LRIT1 KCNJ3 PRPH2 LSAMP LUM SELENOP LEP ESRP1 C14orf180 LHX2 PCSK2 KDR SLC17A7 CNTFR RHO AADAC TIMP3 C6 HS6ST3 GPD1 CD96 PPP1R1A TAGLN3 AQP4 CLCA2 KCNC1 CNGB1 FBXO40 CALY PLIN1 ONECUT2 ITGA7 MPEG1 ARR3 ESPN SFRP4 KCNJ9 CCR7 TM4SF1 PPP1R1B S100A1 RUNDC3A PCARE COL10A1 MAP2 SLC24A2 GALNT15 MAPK4 PGC DLG4 NRGN AKR1B10 CRIP1 OLFM1 RASEF MYL9 RIMS1 GALNT9 S100A14 KIF5A TOP2A NTRK2 LRP2 GABRE ASTN1 NNMT USP9Y PLAU EPCAM ZDHHC22 ST18 C4BPA MYOF CPLX2 FRZB CNTNAP4 GRM5 NPTX1 CKM SYNPO2L ANKRD33 PTPRZ1 KNDC1 KSR2 ATP8A2 DDX3Y GPX2 CPA3 SGIP1 IL2RB THBS1 MLC1 CAPN13 STMN2 HBA2 FMO2 OLFM3 SLC5A1 FGG COX7A1 CRB1 SEZ6 PDGFRB KCNJ10 ABCG4 ADGRA1 SERINC2 SHANK1 GABRG2 CLIC6 SLCO1A2 WSCD2 ADCY2 EDIL3 AQP7 CD36 CYP4B1 OMG LRTM1 NGEF DLGAP2 TLCD3B FMOD LAMP3 PPM1E MYZAP SCD ABCC8 MLPH SFRP1 NRCAM ABLIM3 GPR37L1 CELF4 VGF COL4A3 KCNJ4 FUT3 CACNA1B PDE6C KDM5D CASQ2 DMBT1 CD163 PKP1 SFN FABP4 CCN2 PSD2 GJB2 ERBB3 CHGA APOD CACNA1G KRT19 PDE6G SYT1 CD300LG CACNG3 DCLK1 C1S ATCAY CNGA1 CAMK2B LRRC4B KCNIP2 DPT PRRX1 RNASE1 AGR3 MGST1 RGR CRABP1 VWF HPCAL4 SV2A SCNN1B MT3 KLB VSNL1 GASK1B LMOD2 CXCL17 SYNPO CNTNAP2 C3 NDNF CACNA1F GRIN2A FN1 RD3 PCDH15 GRIA4 NOTCH3 PEX5L ATP2B3 KRT6A CXCL14 KCNIP4 DDN GUCA1B AMPH IMPG1 AMER3 UNC13A SORBS2 CPXM1 CIDEA SYT13 FABP7 ABCA4 MPZL2 IL1RN CPE PTPN5 GNB3 LAMC2 ARPP21 COL1A1 CXCL8 RGS1 FOLR2 GABRA5 SAMD7 WNT7B ACTC1 PCYT1B RASSF6 CHRDL1 NMRK2 TNMD HHATL GAP43 CDH20 CDH12 TRPM3 MEOX1 DIRAS2 GPR12 MUC1 CTNNA2 AP3B2 CRYAB PHYHIPL RP1 C1QB RS1 LGI3 ESRRB TRPM1 ELFN2 TUBB3 HBB UNC5A SLC35F1 SULT4A1 APLP1 DNER LINGO1 GPM6A CADM2 SCN2A SCN3B CUX2 SRL SERPINA1 CADM3 LPL NPVF SAA1 RORB MTUS2 KCNB1 MAL2 TMC5 CP IGLL5 ELSPBP1 LHFPL4 HYI MGAT5B IMPG2 RDH12 TRIM29 B3GAT1 GABRA4 PDK4 EFEMP1 PLP1 HKDC1 CAV1 LCN2 TTYH1 SLC6A15 GRIA3 PLA2G2A ITGBL1 TMEM215 KLHL31 NAPSA SLC1A2 MAPT MYH7 HPCA L1CAM GABBR2 RCVRN LAD1 CSDC2 CTNND2 RBP4 SCAMP5 KCNC2 PCDH9 LCK ADGRB1 MAB21L1 POSTN TMEM151A ELOVL4 DLGAP1 CCL5 HCN1 MMP2 TBX5 FPR3 MYO3A KRT80 ST8SIA3 NEFM ATP2B2 CHRNB2 SPHKAP GNAO1 TOX3 CSRP3 TRARG1 FRMPD4 MYH6 LAMB3 GABRG1 GNAT2 SEZ6L CAV2 NRXN2 GABRR1 ESRP2 MMP12 KCNV2 RHOH FLNC SLC1A3 WIF1 PRKCG TMEM59L VSTM2B BCAN UBE2C ADGRV1 CPNE6 NDRG4 FSTL5 CLVS2 MYOZ2 COL6A3 SPARCL1 SPOCK3 CALB2 ELF3 GSTA1 DSCAML1 WNK2 PADI2 JPH4 NRAP CD3E ITGB6 TMPRSS4 SLAMF7 SPARC SYN1 GPR179 EMP1 ELAVL2 CACNG7 CCL18 CRYM CALB1 STEAP4 SCN1A ADGRF5 SLPI H4C3 CHGB MGARP SPP1 TRIM9 CKB CACNG8 RP1L1 MGP AK5 COL11A1 PDZK1IP1 GREM1 ATRNL1 SLC39A12 FAM135B CACNA1A GABRB2 FBLN2 MAST1 ALDH1A1 UNC13C GAD1 MMP7 TNNI3 MRC1 LRP1B MS4A6A C1QA CPLX3 GUCA1A ADIPOQ DPYSL3 COL5A2 PTPRN STXBP5L UNC45B GRIK3 CEACAM5 CA10 FRMPD1 DSCAM HRC MKI67 DPYSL5 NPPA SHISA7 CGN PLN OPCML FAIM2 MSLN GUCY2F CASKIN1 SLC6A1 FXYD3 CELF3 CHRNA3 CDH2 GPC3 TMEM145 MYL3 ANGPTL2 COL15A1 INA THRSP DCN MYL7 PROM1 ERICH3 SH3GL2 GABRB3 BPIFB1 VSTM2A GNAT1 SFTPB DAPL1 CHIT1 SRRM4 SGCG GPR37 FOXA1 GRIK5 ROS1 AKR1C1 CADPS KRT15 DDX25 EGFLAM CHL1 S100A8 RPL7 GPIHBP1 GDA GBP5 PEG3 PDZD4 HEPACAM LIX1 CNGB3 SYNPR KRT17 PLCH1 MAG TNNT1 PAK5 CKMT2 SORCS1 HBA1 TMEM151B SYN2 RPGRIP1 MSI1 SMPX TECRL SMPDL3B RBM47 SLC1A7 TCEAL2 SPTBN2 RIMS2 CAPN8 HCN2 PACSIN1 CFB TNR EIF1AY SLITRK2 NPPB LRIT2 GUCY2D SPINT1 LYZ CCL21 RGS7 C11orf87 MMP1 COL3A1 PPP2R2B GRIN1 NEUROD4 PRG4 IGLON5 SIX3 RAX2 CHI3L1 CIDEC AGT SNAP25 NWD1 CNTN2 TULP1 PDE6H SERPINB5 MYBPC3 GPR158 KIF5C TNNT2 NELL2 TNNT3 TMPRSS2 MMP14 ADGRF1 EEF1A2 COL4A2 SAA2 SYP TMEM130 GPRC5A SCEL RLBP1 GJB6 ZNF385B USH1C GRM6 HSPB6 COL12A1 ADH1B OGDHL KIF1A NRXN3 STX1B PPP1R14C CEND1 SLITRK1 LDB3 FMN2 NRXN1 RHBDL3 CAMKV HTRA3 RAP1GAP PALMD SYT9 GFAP MFAP5 JCHAIN LAMA4 LHFPL3 SCN2B NEUROD1 PRR15L GNG13 ELAVL4 VSX1 GPX3 ADCY1 KCNH3 MOBP NFASC EGFL6 BIRC5 IGFBP5 PIGR SFTPA2 SH3GL3 SFTPC PVALB UNC80 JPH3 FBLN1 TMEM179 PCSK1 BHLHE41 BCAS1 LIPH SLC4A10 MPP4 XIRP1 PLIN4 C2orf72 PCDH10 FERMT1 PLPPR3 PEG10 AKAP12 MEGF10 S100A9 THY1 PAX6 GPNMB TMEM132C GRIA1 SEZ6L2 GNG3 NRSN1 GNGT1 AKR1C2 ECM2 DPP10 CD52 RPH3A BTNL9 AEBP1 CDH5 PCP4 APOB ASPNAT UNC5D G6PC2 NEBL GABRA1 PKP3 MXRA5 GABRG3 TENM2 SLC26A9 CNTN1 PROX1 CES1 ANKRD1 SCNN1A ROM1 SOWAHA MYOM3 VCAN SRPX2 TMEM45B BRSK1 ANO2 PIANP CLDN4 CAVIN1 RTBDN HSPB7 RPS4Y1 SNAP91 SLC8A2 SLC7A14 ACSL6 MYL4 RBFOX1 SVOP TFPI2 MYT1 BPIFA1 C1orf116 CAMK2A COL8A1 HSPB8 ISL1 RRM2 SFRP2 PCSK1N ATP1B2 KRT7 MAP1B MASP1 TCEAL5 IGSF9 EHF MIF CFI OTX2 PCK1 TSPAN7 MARCO IGSF11 DPP6 MOG MYL2 SERPINA3 UBD NTM BRSK2 BSN CABP4 ATP6V1G2 DES RIPK4 MYT1L RDH8 COL1A2 NEURL1 SHISAL1 AOC3 ALDH1L1 S100A2 PRSS8 PLCH2 KRT5 KCNMA1 MUC16 CPLX4 FGF7 TESPA1 CXCL9 HOXB3 B3GNT3 PCLO THBS2 KRT18 PLCD4 ELMOD1 ARNT2 CTXN1 GRM3 STAC2 GLB1L2 CHRNA4 CRX SDC1 SIX1 MACC1 PNMA2 CCDC80 RASGRF1 KRT8 STMN4 NR2E3 ELAVL3 CXCL12 LMO3 CACNA2D4 GAD2 KLK6 SYNGR3 CABP5 HSPG2 CDH3 IGFBP2 SLC44A4 LARGE2 PTPRT UBE2QL1 NEFL SCGB3A2 SRCIN1 RBFOX3 SMYD1 MYO5B FOLR1 TTR ZNF536 MB ST14 KLHDC8A TGM2 MYPN CLDN1 CAMSAP3 TRIM54 MYOC CEACAM6 RYR2 MUC5B AP1M2 NNAT ACTA1 RIMS4 FAM107A COL6A2 SYT5 SLC12A5 CDK5R2 VAT1L ADH1C MME XIRP2 HTRA1 USH2A RBP3 MAK TACSTD2 OPN1LW DDC SCG2 CXCL10 DSG2 SFTPA1 UTY GRIA2 TFAP2B NOL4 TTBK1 PSD CDCP1 NSG2 SCG3 FSTL1 TRIM63 TUNAR TF CBLN2 DNAH2 ASPN SAG PLEKHB1 CDHR1 CELF5 A2M ABHD12B MEGF11 PDE6A LAMP5 SLC6A14 MUC4 ANK2 SNCB APC2 TMEM125 B4GALNT4 ZFY RAB25 CLDN7 NRL BEX1 APLNR FRMPD2 SCG5 PTPRF NR2E1 TUBB2B CTSE ZFR2 ATP1A3 FAXC CRB2 SALL1 PHF24 NCAM1
Column: ACEL-20-e13280-s008.xlsx-Table_S10_Related_to_Fig_S2-Unnamed_1
Caption: distribution of total counts among samples, which we used to remove low‐expressing samples (Figure **S1**)  Tables S1 and S12  Click here for additional data file

Genes (877): EEF1A2 GABRB3 NR2E1 SERPINA3 BSN TNNT1 CACNA1F MASP1 NWD1 LAMC2 UNC5A ELOVL4 SLC12A5 GNAT2 GABRE TACSTD2 CPLX2 NRL PTPN5 NNAT CCL5 STEAP4 AQP7 IMPG2 UNC80 CLDN7 MYOM3 HCN2 MYBPC3 SLC6A14 TMEM196 RPS4Y1 USH2A PTPRF LRRC4B ANK2 SCN3B KCNJ10 PCDH15 CDH3 WIF1 ESRRB FUT3 GFAP CNTNAP4 ROM1 MYL3 PLA2G2A TOX3 FAM107A RIMS4 HTRA1 CCDC80 PCSK1N MGARP PCSK1 INA TMC5 RPL7 SAA1 ATP8A2 AMER3 NECTIN4 RIPK4 TMEM130 CALN1 NETO1 VSX1 GPRC5A MPZL2 PROM1 RASGRF1 RBFOX3 PSD USH1C NPPA NEFM CHRNA4 PLIN1 NTRK2 PDK4 PPEF2 AKR1C2 GSTA1 ASPN GABRB2 SAG GUCA1B RAB3B LCN2 CXCL8 LRIT2 DNER TMEM145 VAT1L PLN MS4A1 SULT4A1 ITIH5 TTR CCL18 SPARC ABLIM3 GDA IGFBP5 COL6A2 CXCL9 C3 DPT CNGA1 SEZ6 MAPT FLNC ECM2 COL4A2 AMER2 SVEP1 COL15A1 COL11A1 ALDH1A1 SCG3 BEX1 ZFR2 CDH20 S100A9 WSCD2 LRTM1 FBXO40 CRYAB SIX1 HSPB6 PDGFRB CD96 CD52 DPYSL3 SLC17A6 TLCD3B DPP6 C1QB NDNF CFI MSLN PHF24 TNNI3 UBE2QL1 FGG MYH6 THBS1 PEG10 CASKIN1 TBX5 IGSF11 SYP MDGA2 BRINP1 PEG3 SYT13 MLPH RS1 LPL LCK CDH5 DMBT1 THY1 CADM2 SLC26A9 MGP SFN CLIC6 PLAU KNDC1 ST14 EPCAM FAXC CPNE6 ASTN1 HYI SCG5 GRM5 OMG SHANK1 C2orf72 RDH8 MME GRIA1 IGSF9 PLCD4 TESPA1 CPLX3 SDC1 PPP2R2B NRSN1 CACNA1G DSG2 ITGB6 IL2RB KLHL31 PPP1R14C SYT9 EMP1 HS6ST3 PIANP BRSK1 TRPM3 LIX1 RPGRIP1 GPR37L1 SPARCL1 PRELP NEFH STX1B FRMPD4 DCLK1 BCAN CTNND2 MB TMEM151A LRP2 PPP1R1A MAPK8IP2 DNAH2 HBA2 DSP AGT MUC1 LAMP5 LAMP3 HSPG2 ADGRA1 PKP1 SOX2 MRC1 H4C3 NRCAM NRAP TUBB4A GRIA2 C7 BTNL9 GRIK1 EGFL6 PDE6A SLCO1A2 FBLN2 PPFIA2 CAMSAP3 RBP3 ATP2B3 KCNN1 SCN1A GRIK3 PPP2R2C RHO KDM5D ELMOD1 CEACAM6 DAPL1 PAX6 MAL2 SH3GL2 GUCA1C CACNA1A ITGA7 IGLL5 DLG4 PCK1 RBP4 MMP7 ELFN2 MAK ELAVL2 NGEF EFEMP1 HEPACAM AQP4 KCNB1 C11orf87 PDE6H MYO5B GPNMB RHBDL3 PEX5L NKX2-1 CHI3L1 PPP1R1B KCNV2 TRIM63 DSCAM SRL HHATL SLC6A17 GABRG1 S100A8 KIF1A LAMB3 TCEAL2 COL4A3 ABCA4 PDC CPXM1 EDIL3 FOLR1 CACNG8 KCNIP4 NSG2 AKAP12 FOLR2 CHRNA3 CD69 TIMP3 KSR2 CDH2 TNR LSAMP GALNT15 NEUROD1 MLC1 TENM2 IGFBP2 MEGF10 PRG4 SERPINA1 HPCA SCN2A WFDC2 LHFPL3 B3GAT1 GASK1B SULF1 CES1 FMO2 SLC6A15 MMP2 HRC CRX PLCH1 SOWAHA APOB SH3GL3 S100A14 MGST1 SLC44A4 SCAMP5 CABP5 CABP1 CCL21 KRT19 MOG KCNQ2 THRSP RRM2 ADGRF5 CXCL12 AQP1 MYO3A DES SYT1 SLC5A1 FBXL16 PHYHIP UNC13C LAD1 DSCAML1 CIDEA CELF3 NPTX1 COL10A1 AK5 GABRR1 ETNPPL GREM1 SLITRK2 ZFY KRT18 HOXB3 LHFPL4 VSX2 GRHL2 SLC8A2 SV2A KCNJ3 HBA1 SRPX2 RD3 PCDH9 SHISA7 KCNIP2 MAPK4 ITGBL1 CD2 GLB1L2 NEFL KRT17 HBB FBLN1 RBM47 LGI3 MPEG1 ACSL6 GRM3 OPCML WNK2 AEBP1 KRT80 TFPI2 TNNC1 HLA-DQA1 GALNT9 USP9Y MGAT5B HCN1 ADH1C SHANK2 NCAM1 FSTL1 CPE LHX2 PTPRN GRIA4 EGFLAM TRPM1 SMPDL3B SLC7A14 RNASE1 DKK3 MYL9 COL12A1 HLA-DQA2 SAMD7 RGS1 TF LMOD2 PALMD UBD CYP4B1 CRIP1 GNG3 ARR3 PROX1 SCEL MMP12 PLPPR3 L1CAM NRXN2 SORBS2 COL5A2 GNGT1 SPOCK3 STXBP5L MS4A6A MMP1 MZB1 ZNF536 UNC13A BCAS1 CNGB3 PCDH10 CCR7 SCN2B OVCH2 GPR37 SFRP1 CIDEC TCAP ANO2 CAPN8 CDHR1 FGF7 DPYSL5 MCF2L2 CALY ATP1A3 CADPS DLGAP3 BIRC5 PDE6C CALB2 TM4SF1 CABP4 MUC5B DLGAP5 KDR GABBR2 CSDC2 CD163 CHL1 IMPG1 SIX3 PHYHIPL CTNNA2 RLBP1 PLVAP SFTPC DNM1 CACNG7 NEURL1 CXCL14 AOC3 OLFM3 COL1A1 CASQ2 CKB SGIP1 CGN SLC17A7 MLIP ADCY1 GAP43 NEBL PRKCG RGR ISL1 TULP1 PRR36 ERICH3 CAPN13 KCNH3 TRARG1 SLC6A1 MYT1L ADIPOQ DDX25 MPP4 SVOP GPX3 FRMPD2 DUSP26 NNMT POSTN ATP1B2 TTBK1 HTRA3 CLUL1 CACNA1B FRZB ELAVL4 ADGRB1 LINGO1 NFASC CAMKV SRCIN1 CAMK2A PCLO MFAP5 JCHAIN ATRNL1 DIRAS2 ESRP2 CDH12 STMN2 COL1A2 SLC38A3 RP1L1 PLP1 AADAC CA10 SEZ6L AIPL1 PPM1E GAD2 TNNT3 KIF5C LARGE2 SGCG TMEM132C IL7R GABRG2 VCAN TMEM59L SLC39A12 DDN RAX2 DDX3Y AMPH RIMS2 PKP3 SPTBN2 SNAP25 PGC PCYT1B MUC4 CNTN2 GPD1 NRGN SAA2 STMN4 NELL2 SLC1A3 COL8A1 CAMK2B TMEM125 GJA1 GNAO1 MAP2 LRP1B RORB CACNG3 CD24 CHRDL1 HSPB7 PCARE ZIC1 AP3B2 SCNN1A CTXN1 KRT6A RIMS1 MKI67 SCRT1 RTBDN A2M AKR1C1 DDC TMEM215 ANKRD1 CNTFR FXYD3 MSI1 GRIA3 RGS7 ESPN SPP1 CKMT2 SMYD1 ADGRV1 TUNAR SYT4 S100A1 GNG13 CUX2 JPH3 C1QA C6 DPP10 GUCY2D KRT8 MXRA5 AKR1B10 PSD2 VWF SYNPR TRIM9 MYOC MAB21L1 GRIK5 RHOH IGLON5 CACNG2 HSPB8 GBP5 GRIN2A PNMA2 KLHDC8A MYT1 ABCG4 MT3 SYT5 LYZ TNMD NAPSA SORCS1 CD36 KCNMA1 GPR12 CTSE CAV1 CAVIN1 TMPRSS2 CALD1 TMEM45B SERPINB5 BHLHE41 PRRX1 FERMT1 FN1 GPM6A OGN CACNA2D4 TUBB2B CDCP1 SFRP4 SV2B CNGB1 CHD5 KRT7 CADM3 CLCA2 SYN2 MYBL2 RP1 ADCY2 C1orf116 DDT TFAP2B PDZD4 MEOX1 PLEKHB1 FABP4 SHISAL1 VGF CP CCN2 ATP1A2 VSNL1 MARCO GABRA3 RAP1GAP STAC2 SCGB3A2 ATP2B2 CAV2 DIRAS1 APC2 C14orf180 RIMBP2 SRRM4 EIF1AY CLDN4 CLDN1 CDK5R2 OLFM1 REEP2 FAIM2 ASPNAT MACC1 CRB2 NTM GPIHBP1 GUCA1A SALL1 PADI2 CELF4 MMP14 TMEM179 PMP2 KLB OPN1LW XIRP1 SYNPO GAD1 PLCH2 TRDN CHIT1 SCD LIPH TNNT2 HPCAL4 MAST1 SNAP91 MYH7 YAP1 NDRG4 RTN1 AP1M2 PTGDS CD3E CRYM DCN PRPH2 CRABP1 ZNF385B SOX8 BGN ARPP21 TOP2A FMOD CHGA NRXN3 FUT9 APOD LRIT1 CNTNAP2 RCVRN PACSIN1 PCSK2 SEPTIN3 UBE2C NPPB SLC4A10 KIF5A CD93 ELAVL3 GUCY2F ANGPTL2 PCP4 MYZAP CLVS2 C1S GNAT1 ALDH1L1 COL4A1 ST18 CD300LG MIF ABHD12B FABP7 GPR158 LDB3 FRMPD1 JPH4 CRB1 MYL4 COL3A1 HKDC1 RDH12 SLC1A7 NR2E3 FPR3 UTY NOTCH3 NRXN1 MOBP ACTL6B SFRP2 ELF3 NPVF GNB3 THBS2 RASSF6 CFB PDE6G ACTC1 GPC3 PLIN4 LEP APLP1 RUNDC3A LUM FSTL5 GRM6 TTYH1 MEGF11 SELENOP TCIM CEND1 OGDHL MUC16 MAP1B KRT15 FGFR3 KCNJ4 TGM2 CBLN2 IL1RN PTPRZ1 LMO3 ACTN2 TCEAL5 PTPRT SLPI COX7A1 SCG2 CHGB RRH RBFOX1 CELF5 ATP6V1G2 FMN2 CALB1 APLNR DLGAP1 AGR3 SYN1 TSPAN7 TMEM151B ESRP1 GABRG3 PDZK1IP1 ADH1B COL6A3 MYOF KRT5 GJB6 RYR2 WNT7B LAMA4 ERBB3
Column: ACEL-20-e13280-s008.xlsx-Table_S10_Related_to_Fig_S2-Unnamed_5
Caption: distribution of total counts among samples, which we used to remove low‐expressing samples (Figure **S1**)  Tables S1 and S12  Click here for additional data file

Genes (190): CDH12 CTNND2 DMBT1 DDC DNER CIDEC GSTA1 ZIC1 ALDH1L1 CCL18 ELFN2 HS6ST3 CHGA APLNR KRT17 S100A8 ADIPOQ PCK1 KRT6A RPS4Y1 SCEL DDX3Y CLIC6 MS4A1 CNTNAP2 SELENOP BCAS1 TMEM59L NPTX1 INA PLN GABRB3 LCN2 TUBB4A PRG4 KIF1A GRIA1 ERICH3 CACNA1B GAD1 MMP12 ADH1B FGFR3 NPPB KRT15 MYO3A HLA-DQA1 SYT4 SFTPC MXRA5 IL1RN CNGB1 GPRC5A PPP2R2C TOX3 PGC MUC16 HPCAL4 SPP1 SLC6A15 CD36 CYP4B1 AGT CXCL9 GABRA3 DAPL1 C6 LYZ COL1A1 AADAC CFI PROM1 CPLX2 PCSK1N MKI67 GAP43 CEACAM6 RIMS4 MLC1 CALB2 AKR1C1 LEP AK5 COL6A3 AMPH GREM1 C1orf116 PPP1R1B CCL5 VSNL1 SLC26A9 MRC1 ZFY SYT13 ATRNL1 SCGB3A2 STAC2 TNNT1 KDM5D UBE2C ZNF385B LRP2 ATP1A2 CPXM1 GABBR2 IGLL5 CLCA2 CP DES S100A9 RASSF6 USP9Y SLC1A7 BRINP1 MEGF10 CHRNA3 GDA FGG BEX1 PCP4 UTY ETNPPL HBA2 SLC5A1 KRT5 L1CAM DPP10 SERPINA3 HBB RBP4 SCD STEAP4 KCNH3 RAB3B MYOM3 RIMS2 LGI3 RRM2 OGDHL IGSF11 CTSE SFRP4 MSLN SAA2 SCN2A EIF1AY CAPN8 LIPH IGFBP2 CA10 PPM1E PTPRT C1QB PTPRZ1 SERPINB5 ADGRB1 NEFL SPOCK3 GJB6 SLCO1A2 MME STMN2 FABP7 NPPA IGFBP5 AQP4 MMP1 PTGDS EEF1A2 CRABP1 PKP1 S100A1 ASPN UNC80 MYBL2 FUT9 WIF1 TRDN UBD SAA1 CADM2 DDN TNNT3 MUC4 DNAH2 STXBP5L PLIN1 CXCL14 TMC5 SOX2
Column: ACEL-20-e13280-s008.xlsx-Table_S10_Related_to_Fig_S2-Unnamed_7
Caption: distribution of total counts among samples, which we used to remove low‐expressing samples (Figure **S1**)  Tables S1 and S12  Click here for additional data file

Genes (362): HLA-DRB5 SFTPB NLRP2 FAM167A KLK7 PDIA2 KANK4 L1TD1 SLC34A2 CYP3A5 ANGPTL7 PROC LTB HLA-DQB1 CACNA1E PTH2R TMEM150C MSMB SPRR2A CST1 ALB IL33R DOC2A COL2A1 FST FAM81B FAXDC2 SFTA2 DNAH3 HHLA2 NDUFS7 FGA HLA-DQB2 SOCS3 PI3 KCNK5 MYOCD SLC14A1 ATP6V1B1 MACF1 CEMIP CCDC78 MYBPC1 ABCA13 FYB2 LRRC15 MTTP DSC3 IL1B CCDC141 SPHK1 FOXQ1 GSTM1 SGMS2 RYR3 CHST9 CCL2 CACNA1I STUM SLAMF7 PIGR C11orf96 TEKT1 VNN1 CHI3L2 IGF2BP1 KCNS1 SERPINB3 TRIM58 GALNT5 APOL4 EPHA7 PRSS3 INHBA TMEM119 DDR2 ATF3 SUSD4 RELN IGSF9B TBX15 FNDC1 CALML3 CLDN5 EPHA10 BPIFA1 MYO3B S100A12 MET RTKN2 SPAG6 CDA STRA6 CYP1B1 MMP13 LRRN3 GRIK2 CEACAM5 ALDH3A1 SPRR1B PRAME AMBP GNLY VSTM2L PRSS12 SHISA9 TRPM8 CAVIN2 DNAH17 RARRES1 ANGPT2 CFTR CX3CR1 NKG7 KLK10 SECTM1 RASL11B CDO1 KRT6C NOXA1 CDHR3 TLR3 METRN SFTPA1 MMP10 CYP1A1 FBN2 ARMC3 LIF PSCA SMOC1 SPRR3 FAT1 GPX2 KLK11 HILPDA HSD17B13 HFE SYT12 ISG15 C4BPA G0S2 CDT1 SYT2 DCDC2 CYP24A1 KCNH2 KLHDC7A ABCG2 CCNB2 SLC29A4 SPON2 CREG2 JAKMIP3 CCDC85B OLFM4 GABRP CACNG4 SNCG CXCL5 SBSN NTS CLDN3 MUC3A ADH7 ZBBX TFF3 MRAP2 CXCL6 LRFN4 RET CFAP73 PAEP ITK IGF2BP3 RASD1 RGMA KCNE4 CLDN2 IDO1 FBN3 UGT8 FGL1 SERPINE1 EYA4 SV2C THNSL2 HGD RTN4RL2 CCL20 ST6GAL2 SFTPA2 MUC5AC VIL1 PPP4R4 GNG4 CLU EREG TREM1 HP PCSK9 KCNJ15 SACK1A CFAP126 PAX8 PRSS2 SH2D5 CALCA C2 MATK MYH11 LRRN1 BPIFB1 FGB CYP2B6 KLK6 DTHD1 CXCL13 RGS7BP KRT6B RAMP1 PI15 GZMA IER3 KRT16 B3GALT2 SLC7A11 PALLD RECQL4 CPS1 FKBP5 ADAM12 KYNU MSR1 ATP13A4 KRT14 OMD PSAT1 PNCK COL28A1 COL22A1 SEMA3E CILP ZNF365 PGCKA1 TNFRSF11B COMP RTN4R AKR1C3 CNTN1 CRIPTO CA2 TM4SF4 RHCG SERPINB13 ADAM23 VWA3A NPTX2 TSPAN11 XK ADGRF1 GREM2 PTHLH BHMT2 UCHL1 FOS CFD SOX11 SPINK1 CYP4F11 DNAH6 PNMA3 MT1G SLC5A9 PEBP4 AQP5 PTX3 EGR2 DUOX2 DLK1 TSPAN8 TRIM29 PENK POF1B UPK1B KCNQ5 CTSV MLXIPL SIRPB1 DNAI2 FSCN1 CHTF18 CA3 CA4 TRAPPC5 PLEKHS1 SPINK5 CA14 ITPKA EPHA1 IGFBP3 CXCL17 C16orf89 ECRG4 SERPINB2 CERKL GRP HMGCS2 OCLN SCGB1A1 KRT13 TMPRSS3 ENKUR VIT AQP3 ZBTB16 ADM ORM1 ZIC5 CLDN18 COL25A1 UGT2B4 SLC39A4 SCGB3A1 SACK1B FGF2 F5 MAP7D2 EYA1 AKR7A3 SMIM24 FNIP2 CLDN6 VTCN1 KRT4 ATP10B ERN2 EGF ELAPOR1 MMP9 WDR72 KCNT1 SLC51A COL9A1 MMP17 MELTF FCN1 B4GALNT4 HSPA6 KRT1 BMP7 TNC STC1 PCDH19 DSG3 LTF CXCL2 ANLN CD109 SLCO4A1 KRT23 CDHR4
Column: ACEL-20-e13280-s008.xlsx-Table_S10_Related_to_Fig_S2-Unnamed_8
Caption: distribution of total counts among samples, which we used to remove low‐expressing samples (Figure **S1**)  Tables S1 and S12  Click here for additional data file

Genes (687): PHF24 TMEM179 IL7R SPTBN2 MSI1 PCARE RIMBP2 DLG4 NKX2-1 TTR PMP2 RAP1GAP H4C3 SYT5 OLFM1 KCNJ4 PNMA2 CLDN7 COL4A1 SLC44A4 MEOX1 CES1 PTPRF ELAVL2 AKAP12 SLC4A10 CADM3 PALMD NRXN2 SLC12A5 SLC8A2 SYN2 CAMKV CHGB PLEKHB1 NRAP ABHD12B IGLON5 C1QA SYP RDH8 DKK3 KCNJ3 TMEM151A NNMT CAPN13 POSTN DPYSL5 RDH12 GRIA3 SHISAL1 NRCAM FXYD3 UBE2QL1 ESRP1 EFEMP1 ANO2 SDC1 SYT9 MASP1 LAMB3 KCNB1 SFN APLP1 ESRP2 NRSN1 KCNIP4 KCNV2 WNT7B CDH20 SHANK2 YAP1 CHI3L1 HBA1 A2M NCAM1 CASQ2 MS4A6A FLNC ASPNAT CLUL1 PHYHIP GPIHBP1 ABCG4 PPFIA2 CALD1 FRMPD1 SCN2B SLC6A1 SIX1 GRIA4 KDR DSCAML1 PSD2 KRT18 CTXN1 GPM6A MCF2L2 TOP2A ESPN NOTCH3 ADH1C SULT4A1 PDZD4 PSD SALL1 LRRC4B TCEAL2 FPR3 TESPA1 NRL VCAN CACNA2D4 RTBDN SNAP25 CDH3 CEND1 MLIP CPE TFPI2 MYL3 TMEM196 PLCD4 WNK2 SH3GL2 SIX3 UNC13C PPP1R1A APOB NTM MGARP CGN PLP1 PEX5L CDHR1 ST18 LHFPL4 TNMD MZB1 REEP2 CACNA1G DNM1 GABRE AMER3 TUBB2B GRHL2 HPCA TRIM63 SERPINA1 BTNL9 CNTN2 PTPRN GFAP RYR2 GNG13 DDT MAST1 ASTN1 APC2 CAVIN1 RIPK4 CDK5R2 AQP1 LRIT2 COL6A2 SEPTIN3 NELL2 PRELP NTRK2 LCK NNAT GASK1B SPARC HSPB8 SCRT1 NDRG4 MYH6 MT3 CXCL8 CDCP1 LIX1 DPYSL3 USH1C SLC17A7 KCNIP2 CD2 CD69 ABLIM3 RD3 COL3A1 OMG ZFR2 SMYD1 SCG3 GRM3 GNAT1 GUCA1A HYI CCL21 RS1 PDZK1IP1 B3GAT1 CRX MOG MGP TACSTD2 DPP6 SGIP1 GRM5 CHD5 CASKIN1 THY1 GABRR1 EPCAM GNGT1 TM4SF1 SLC1A3 SLC39A12 MEGF11 PRRX1 KCNJ10 PLIN4 SEZ6L MAPK4 CPLX3 AEBP1 TMEM125 PCDH15 SLC6A14 SULF1 LMO3 SGCG MYL4 LAMA4 DUSP26 CRB2 TIMP3 MPP4 CADPS ANKRD1 RGR ISL1 FRMPD4 TMEM45B RTN1 C1S HSPB7 MMP2 PEG3 DIRAS2 SOWAHA NETO1 TUNAR ARR3 MIF ATP2B2 TENM2 SLC7A14 KRT7 RUNDC3A WSCD2 TNNI3 EGFL6 OVCH2 TFAP2B HSPB6 GPX3 PKP3 CLDN4 DDX25 NRGN MYT1 PPEF2 FSTL5 BSN RHO BRSK1 PLPPR3 ITGBL1 ROM1 AOC3 NEFM C2orf72 MACC1 NAPSA CUX2 UNC5A SHANK1 SORBS2 NPVF SV2A TNR MYZAP LSAMP PRR36 DSG2 SNAP91 MDGA2 CSDC2 IMPG2 GRIN2A NWD1 MYBPC3 GALNT15 RASGRF1 KIF5A TF FOLR2 WFDC2 KRT19 TMEM132C MAP1B CELF4 PCSK2 GJA1 HKDC1 GNB3 ST14 GUCA1B SLITRK2 KLHDC8A COL11A1 CKB HTRA1 JPH4 SLC17A6 THBS1 LAMC2 OLFM3 ELOVL4 CABP1 SYNPR RAX2 SCAMP5 SRL KLB ATP8A2 CELF3 THBS2 MUC5B CBLN2 GPC3 TCEAL5 CACNG8 ERBB3 BHLHE41 FRMPD2 TNNT2 ATP2B3 DLGAP1 SAMD7 HEPACAM CD163 ELF3 NRXN1 TMEM145 RHOH COL4A2 FBLN2 CABP4 VSX2 STMN4 CRYM SV2B COL5A2 RGS1 SLC6A17 HCN2 CIDEA TRPM3 GNG3 GRIK5 ELAVL3 KLHL31 TLCD3B TULP1 CLVS2 RBFOX3 COL10A1 BGN CACNG3 GUCY2F TRPM1 HRC LHX2 PPP1R14C ZNF536 AP1M2 OPCML C11orf87 SFRP2 NEURL1 COL12A1 PDE6C LMOD2 RP1L1 PTPN5 FAXC SVEP1 CXCL12 SOX8 GBP5 LAMP5 MAPK8IP2 PRKCG ALDH1A1 GRIK1 KNDC1 MAP2 HCN1 XIRP1 SYN1 ITGB6 THRSP CRB1 GABRB2 TTBK1 CHL1 NFASC ABCA4 RLBP1 FN1 SRCIN1 ADCY1 ACSL6 TMEM151B ANGPTL2 KRT8 SVOP RP1 RIMS1 VGF JCHAIN IMPG1 CNGB3 LRTM1 FOLR1 LRP1B NRXN3 IL2RB MAK PIANP EDIL3 DCLK1 CD96 GALNT9 CD52 STX1B TRARG1 TMPRSS2 GLB1L2 CALB1 MYOC TBX5 VAT1L PROX1 CABP5 ADGRA1 UNC13A PCLO MFAP5 GABRG2 PDC PLA2G2A ACTN2 COL1A2 FMO2 GAD2 ADCY2 ATP6V1G2 LARGE2 DLGAP5 GPR37L1 CACNA1A MMP14 KRT80 SCN1A APOD PACSIN1 CAV2 C14orf180 NEUROD1 SHISA7 GNAO1 RGS7 GRIA2 CNTNAP4 MUC1 GPR158 FBXL16 LDB3 CAMSAP3 C3 LAD1 ATP1A3 AKR1C2 SMPDL3B NEBL PPP2R2B ADGRF5 DSCAM DPT PHYHIPL LINGO1 ATP1B2 CKMT2 CACNA1F FUT3 EMP1 CNTFR CPNE6 GNAT2 KCNN1 CALN1 VWF SRRM4 SLPI TCAP ACTC1 PCDH9 AIPL1 C7 HHATL MYT1L BCAN ARPP21 CD93 CACNG2 ESRRB PDK4 GPR37 CACNG7 SCG2 LRIT1 SORCS1 FGF7 SYT1 GABRG1 CD300LG CELF5 FRZB ELMOD1 MARCO DIRAS1 RRH MPZL2 PAX6 CD3E MGAT5B GRM6 PCSK1 ADGRV1 GUCA1C KCNMA1 NSG2 CALY RPGRIP1 TSPAN7 AQP7 SAG FAM107A CFB ITGA7 CHRNA4 SRPX2 JPH3 PLVAP HSPG2 CAV1 CCN2 NEFH GPR12 MYOF NDNF COL8A1 AKR1B10 ANK2 OPN1LW KIF5C MMP7 CTNNA2 PDE6H CAMK2A MAL2 PLAU RBFOX1 LAMP3 DSP LPL FSTL1 NECTIN4 NR2E1 PADI2 MOBP PCYT1B HLA-DQA2 PLCH2 CAMK2B MB PDGFRB PEG10 GABRG3 OGN NGEF TTYH1 SH3GL3 PDE6G MGST1 RCVRN RBP3 FBXO40 CLDN1 SCN3B CCR7 SCNN1A FAIM2 CCDC80 TNNC1 RPL7 AMER2 AP3B2 GPNMB ELAVL4 MYH7 CHIT1 LUM BIRC5 S100A14 KCNQ2 SPARCL1 SFRP1 AGR3 TMEM130 COL15A1 CRIP1 DCN IGSF9 USH2A FERMT1 RNASE1 PRPH2 CDH5 GRIK3 RORB SYNPO FABP4 PLCH1 MAB21L1 CDH2 PDE6A EGFLAM ECM2 RHBDL3 CRYAB DLGAP3 MYL9 SLC38A3 TGM2 HOXB3 PCDH10 ITIH5 MYO5B CHRDL1 COX7A1 NR2E3 MLPH FMN2 HTRA3 TRIM9 LHFPL3 GPD1 FMOD SEZ6 CNGA1 KSR2 MPEG1 ACTL6B CD24 MAPT RBM47 VSX1 SCG5 GUCY2D COL4A3 TCIM TMEM215 FBLN1
Column: ACEL-20-e13280-s008.xlsx-Table_S10_Related_to_Fig_S2-Unnamed_9
Caption: distribution of total counts among samples, which we used to remove low‐expressing samples (Figure **S1**)  Tables S1 and S12  Click here for additional data file

Paper: PMC7811842 (part 6 of 7)
